Paper: PMC4438066
Source: Rummagene, which extracts columns of genes from supplementary tables. Genes are given as human symbols even where the study used another organism, and not in the table's order.

Column: pone.0125998.s005.xls-1_cross_evolution_screen_data-human_gene_ASE_name; pone.0125998.s005.xls-1_cross_evolution_screen_data-human_gene_ASE_name_again
Caption: brain and both other tissues (Fig 1; all splicing data is available numerically in **S1 Table**)  Tab1. Splicing data for cross-evolutionary comparison. All data superior to the 75% purity cut off (see methods) in all tissues is shown. The nine ultra-conserved regulated human ASEs are shown in red. Column a. Human ASE names (gene names followed by a letter if more than one ASE occurs in this gene). b. Mouse gene name. c. Mouse ASE name (gene names followed by the ASE size if more than one ASE occurs in this gene). d. ASE type. e. Mouse in-house primer names separated by a double space. f,g. Mouse forward and reverse primer sequences. h. Mouse upstream intron sequence (150ntds). i. ASE sequence. j. Mouse downstream intron sequence 150 ntds. k-m. Mouse small and large PCR product and ASE sizes (l-k) respectively. n-p. Mouse brain, kidney and liver psi values respectively. q. Shift between brain psi and the nearest of liver or kidney. r. Human gene name again. s. Human in-house primer names separated by a double space. t,u. Human forward and reverse primer sequences. v-x. human small and large PCR product and ASE sizes (w-v) respectively. y-ad. Human brain, kidney, liver, lung, muscle and heart psi values respectively. ae-ai. Human neural stem cell psi values at 0, 2, 6, 10 and 14 days of differentiation. aj,ak. Zebrafish forward and reverse primer sequences. al,am. Zebrafish small and large PCR product sizes. Tab2. Splicing data for microtubule-related genes (rows 2–44) and Kif genes (rows 45–58). a. Gene name b,c. Short and long PCR product sizes. d. Alternative splice event type. e. In-house primer names. f,g. Forward and reverse primer sequences. h-m. Percent-spliced-in values in the indicated tissues. Tab3. Accession numbers for evolutionary analysis of alternative splice events. (XLS)  Click here for additional data file
Genes (79): CLTA ABCA3 PALM2AKAP2 CTNND1 USP14 KIF2A CLIP2 KIAA0513 CACNA2D1 CDK10 RFFL WDR35 EML4 PTPRU MINK1 ARRB1 BICD1 MYEF2 STRN4 DTNB GK RALGPS2 PLEC NEO1 PKP4 AP2A1 MROH1 MAP2 MAGI3 PHF21A ATP13A3 KIF21A DOCK9 ABI1 MOCS1 LRRFIP1 SGCE OSBPL3 PBX1 OSBPL9 TECR PPFIBP2 EIF4G1 SMG7 DEPDC5 ARHGAP21 ATP8A1 PRRC2B MAP3K7 SMARCC2 MEIS2 ST7 SORBS1 NDRG2 MAST2 TCF20 GOLGA2 TBC1D24 CADM1 SHTN1 BCLAF1 ARHGEF40 ADARB1 G3BP2 MON2 APLP2 PIP5K1C MYO1B AP2B1 CADM2 FMNL1 TPD52 SLC4A4 MYO9B HOMER1 C2CD5 KLHL15 ZNF207 ADAR

Column: pone.0125998.s005.xls-2_microtubule_and_Kif_ASEs-Unnamed_0
Genes (41): RAB3IP CKAP5 STAU1 KIF13A MAP2 SS18 NDEL1 VAPA KIF2A CEP250 CEP43 TTLL1 EML1 RASSF5 KIF22 CDC42BPA KIF13B RBBP6 CEP170 KTN1 WDR35 KIFC3 TACC2 KIF3B MAPT TERF1 CCT6A SNCA CHMP1A MTUS1 SPAST DIAPH1 CSNK1D KIF16B RHOT1 KIF21A IFT122 LMNA INCENP DNM2 RBM39

Column: pone.0125998.s005.xls-3_Accession_nos_for_AS_isofoms-Accession_numbers_for_AS_genes_in_metazoans
Genes (18): EML3 CLIP1 KIAA0513 EML4 PHF21A MAP4 KIF2A APP APLP2 DCC SMG7 NEO1 APLP1 KIF2C MAP2 CLIP2 MAPT PHF21B
